Paper: PMC10629550 (part 1 of 2)
Source: Rummagene, which extracts columns of genes from supplementary tables. Genes are given as human symbols even where the study used another organism, and not in the table's order.

Column: pnas.2301250120.sd05.xlsx-Dataset_S5-Unnamed_1
Caption: Dataset S05 (XLSX)  Click here for additional data file
Genes (28): PLIN4, APOA4, LDHA, ORM1, NES, HNRNPA1, SNTA1, DES, DDX17, KYAT3, YBX1, RPLP0, PGM1, ACADS, DMD, STMN1, ACADVL, PYGB, SPTAN1, EEF2, NPM1, EEF1A1, RPL9, ACSL1, UTRN, PDIA6, XIRP1, LDHD

Column: pnas.2301250120.sd03.xlsx-Dataset_S3-Unnamed_1
Caption: Dataset S03 (XLSX)  Click here for additional data file
Genes (669): SERPINC1, ACP1, RPL23A, PRDX4, H2AC12, ARL6IP5, HNRNPH1, HNRNPA1, HSPB7, SMPX, RPL5, OTUB1, ANXA4, HPRT1, FGB, EIF5A, VAMP3, PSME1, PGP, HNRNPM, MTX2, EHBP1L1, PTGR2, NEXN, ACTR1A, HSPB3, IPO7, ANXA5, SUMO2, MAMDC4, RPL18A, XIRP1, ACTC1, RTCB, GYS1, COL15A1, IDH3G, PSMA6, COX5A, CSRP3, TUBB6, GNB1, PGM5, ATP2A3, CP, IPO5, SURF4, CHCHD3, RCN2, EEF1D, TCAP, ESYT1, NES, ABCE1, RPL6, TALDO1, DDB1, RTN4, ALDOC, STIP1, SRL, EEF1A1, ANXA6, LMNA, MYPN, GRB2, PDHB, EIF4A2, PPP1R3A, KLHL40, EEF1A2, APEH, HSP90B1, RRAD, EPRS1, EIF5, OGDH, RPL32, YWHAE, NEB, DNAJA4, STRAP, PTMA, GPX1, HYOU1, GANAB, DPYSL2, NDRG2, NDUFB9, DCTN2, DDX17, PLEC, SPTB, RPS25, CSTB, RPL30, MYL3, PHKG1, CNDP2, SPTBN1, UQCRC2, RPL8, FGA, RPS2, NDUFA7, KIF5B, EIF3A, BAG3, IDH1, AMBP, MSN, NDUFS1, EIF4H, LRRFIP1, ACO2, SOD1, MTAP, TKT, DHX9, PKIA, CAPG, YWHAH, DYSF, SH3BGR, C4BPA, KHSRP, EIF3E, HSP90AA1, RTRAF, ARPC5, TOM1, SFPQ, ETF1, UCHL1, RPS3, RAN, PDLIM7, EHD1, CALR, ACTR3, ACAT1, DIABLO, PGM3, COX5B, GNB2, CACNA2D1, RAB7A, PPIA, TUBB4B, PACSIN3, HSPG2, SGTA, GLOD4, ATOX1, PLS3, SUCLA2, PDCD5, NDUFB10, ATP2A1, SNTB1, MIF, ORM1, HSPB1, CRAT, PPP2R1A, APOC3, PGAM1, SOD2, PAFAH1B2, RPS17, TPM3, ACTN3, VBP1, PXN, SPR, FN1, ADSS1, CFL2, PCBP1, CRIP2, STAT1, ALDH4A1, MAPK1, COPS6, RAD23B, CCT5, HRG, SEPTIN11, CALD1, CLIC1, KARS1, WDR1, RTN2, EIF2S1, FKBP3, CKM, TCP1, GOT2, CKAP4, AKR7A2, DDX3X, ARHGDIB, GET3, NDUFB11, APMAP, APOH, MYH10, A2M, RPL27, ILF3, NRAP, TMEM43, CAVIN1, TAGLN2, PCYOX1, ARHGDIA, ILF2, UBA1, USO1, TTN, SERPINB1, MCU, MVP, POSTN, KYAT3, GSPT1, AKR1A1, PA2G4, CALU, LIMCH1, OLA1, KLHL31, PKM, TIMM13, LMNB1, ATP1A1, CDH13, NDUFS7, RPS18, PEPD, COMT, FARSB, RARS1, ENO3, CAPN2, CSE1L, TPT1, RPL13, MAPRE1, GBE1, S100A11, RRBP1, DYNC1I2, EIF6, ESD, EIF4E, AK1, COQ9, GAPDH, NDUFA10, MYBPC2, SLC25A12, HPX, CMPK1, LMOD3, PABPC4, PSMB5, DMD, RPLP1, PRKCSH, RPL10, RPS27L, PSMA1, SRSF3, SYNPO2, RAB5C, ST13, COL6A2, RPS14, TUBA1A, CCT3, LAMA2, LAP3, CAPN3, RPS6, EEF1B2, PFDN2, GOT1, RPLP2, PSMD4, H3C12, VAT1, NUCLEOLIN, MDH1, TLN1, ACAA2, SDHA, TUBA1B, CASQ2, IFI30, TGM2, HIBADH, PMM2, YWHAB, TMOD4, KPNA3, RPL27A, CALM2, HNRNPA2B1, PVALB, COPG1, MAP4, ACTR2, NDUFA6, PPA1, TWF2, TPP2, GNAI2, PSMC4, YWHAQ, RACK1, PSMA4, SERPINH1, PPIB, CYB5R3, DLST, CNPY2, CLTC, LGALS1, MDH2, NPM1, CANX, TPM4, EIF3D, NME1, BSG, GPD2, PBXIP1, YBX3, PSMD2, APOBEC2, TRIM54, HADH, DDOST, PGM1, HUWE1, TUBB, COQ8A, MRI1, THBS4, ITIH1, RPSA, IGFN1, RANBP1, CSRP1, PTPA, PSMC3, CHMP4B, PPP2R2A, ACADVL, RPL36, LAMB1, FERMT2, DPYSL3, CACNA1S, PLCD4, ALDH9A1, NCAM1, PPP1R1A, DCXR, ENO1, FSCN1, S100A10, SNX3, DPP3, RCSD1, PSMD6, PCBP2, CACNB1, COX7A1, CCT8, PSME2, S100A6, RPL15, LASP1, EIF1, RPS7, MAP2K1, IDH3A, YBX1, SEPTIN2, RPL9, LUM, SYNPO2L, IQGAP1, DDAH2, TF, PLGRKT, RPL28, SYNM, PREP, ACY1, SEC13, ITIH4, GDI2, UGP2, TMED10, PDLIM3, VCP, RNH1, ANXA2, AHCY, BAG2, RPS8, PDHA1, CCT7, ENSA, MAP3K20, SYNCRIP, CYC1, VTN, TNXB, EEF1G, LDB3, RPL23, NNT, RPL4, CKB, PSAP, CAP2, DAG1, ACTG1, BIN1, AMPD1, FXR1, APOA1, H3C15, ALB, RAB10, NAP1L4, DLAT, DES, ABLIM2, PCNP, ITGB1BP2, UNC45B, AARS1, FLNA, PDIA4, EIF3G, PCMT1, TXNL1, PDAP1, CAT, APOO, NAPA, HK2, RPS6KA3, KPNA4, RPS11, LTA4H, CTSZ, SPARC, PSMC5, COX4I1, NUTF2, MYOZ1, PSMD13, HSP90AB1, DARS1, MACROD1, MYLK2, CAMK2D, MYL6, DDX1, RPS10, NDUFA9, GC, CCT2, PPP1R7, ATP5F1A, PYGM, SERBP1, PHKB, RPS15, SDHB, TNNT2, CISD1, COPS3, ADSL, PRDX3, PFDN5, SMTNL2, RPL3, TUBB2B, A1BG, CKMT2, HNRNPAB, ARPC3, GLUD1, S100A2, TGFBI, RPS20, S100A1, TIMM8A, PTGES3, LGALS3, RPL17, PRKAR2A, PSMC2, RPL7, RPS3A, DLD, CAP1, UBE2L3, PSMC6, PSMD11, THY1, CAPNS1, PHB1, PRDX5, CTSB, GYG1, PIN1, PLIN4, NDUFV2, IMPDH2, ACSL1, PDIA3, UQCRC1, DUSP3, SEC23A, TMOD1, TARS1, HSPA5, TXLNB, RPS5, MATR3, UBE2N, LDHA, LDHB, ADH5, TRIM72, TTR, HSPB2, GARS1, DNAJB4, PHKA1, CLIC4, ANXA7, HSPB6, CDC37, PZP, RPLP0, C3, RPS28, CNN3, FGG, TXN, SUCLG1, RPS12, SNU13, CAPZA1, ARPC4, SERPINF1, PEA15, GLRX, NDUFS3, COPA, FLNC, ATP5MK, CFB, PRKAR1A, CLU, ANXA11, SEPTIN7, ASPN, HNRNPK, RPS4X, CCT6A, HDGF, SERPINA1, PDIA6, KGD4, KLHL41, SPTAN1, AHSG, ITIH2, PYGL, PPP2CA, GDI1, COL6A3, TUBA4A, SLC25A4, PRDX1, P4HB, PSMD5, VIM, UQCRB, YWHAZ, MYL4, ACTA1, ALPK3, ANXA1, DYNC1H1, EZR, SYPL2, RPL12, RPN1, RPS27A, MYH9, NIPSNAP2, MPC2, HP, NME2, VPS35, TLN2, CCT4, NDUFS4, PFKL, PPP3R1, CAPN1, CAST, HNRNPL, EEF2, PFN2, MYOZ3, AHNAK, DDX39B, NACA, VCL, H2BC11, AKR1B1, OBSCN, EFHD2, SMTNL1, PGK1, RPS13, U2AF2, ARF4, CFL1, PRXL2B, TXNDC5, BGN, RPL22, TPPP3, STBD1, MYH8, HSPA8, AP1B1, CAVIN4, HSPA4, DPT, LCP1, EIF4A1, IDH3B, DECR1, PSMB7, HNRNPA3, CYRIB, PSMA5, CTSD, RPL11, CA3, SKP1, ERP29, USP5, GLRX3, SRI

Column: pnas.2301250120.sd02.xlsx-Dataset_S2-Dataset_S2_Proteins_identified_by_LC-MS_MS_based_proteomics_in_myocardium
Caption: Dataset S02 (XLSX)  Click here for additional data file
Genes (2329): AHNAK2, IDE, RPL8, GPD1, COQ3, DBNL, ALDH18A1, COPS6, COX20, DNAJB6, U2AF2, HSPA8, RAB6A, PSMD5, PDP1, ESD, DHX9, DHX15, NDUFS7, TANC1, SAMM50, CLUH, MOB1A, ANXA7, P4HB, TIMM8A, QDPR, TOM1, ILK, RAC1, PTGR3, C3, NDUFA1, PMM2, UBE2M, SCO1, RPS16, NLN, PPIL1, RPS27L, UNC45B, CSTB, GLIPR2, PDXK, DBN1, ERBB3, FECH, OPA3, FAH, NDUFA7, IPO5, TFAM, KARS1, HTRA2, TCP1, CLPP, TKT, ACADS, KNG1, TMEM143, PSMD14, SORBS1, PSMD3, HSPB8, ACOT6, SEC23IP, NDUFB4, PSMD6, PLG, SNRPF, SRSF3, PFKFB2, PSMD1, TAGLN, PPP2R5A, NSFL1C, CLIP1, SPATA21, ASRGL1, HSDL2, HDHD5, SEC31A, SNX12, CHP1, TARBP1, EEF1G, MTARC1, STBD1, ECHDC1, GRPEL1, LCP1, EMILIN1, TMEM120A, HNRNPUL1, PPP1R14C, PTGES3L, WFS1, HNRNPUL2, DARS1, NSUN2, COL18A1, MRPL11, IVD, LMAN2, RPS11, MVP, MFAP5, GNB1, NDUFAF4, ACTR1B, CAMKK2, MT-ND5, LPL, TGFB1I1, TSFM, PDCD5, ATP6V1E1, PCYOX1, PTGES3, DNM2, ARF5, BLMH, TMEM109, TMC5, OGDH, DBT, CCT4, FRMD5, ACTC1, TMCO1, RAB21, FBXO40, LGALS1, OPA1, DCAF8, PPP1R12B, CYB5B, JPH1, H3C15, FKBP11, SLC25A12, APOC3, BCKDHA, MAT2B, HNRNPA0, COXFA4, SFPQ, ORM1, COTL1, ATPAF2, ESYT1, RBM3, SNRNP70, GLO1, MGP, OPLAH, SDHD, PPA2, NDUFA6, HDHD2, RDH14, NANS, TXN, CA3, SLC25A13, DYNC1I2, ACTN2, CARD19, BANF1, CNN2, LACTB, HSPA12B, SH3GLB1, TLN2, MFAP2, NUMA1, SET, CD63, MTFP1, MCAM, LYPLA2, CUTA, CDC42, PRKCSH, RPLP2, ERAP1, RPS7, ACADL, FLNC, MYCBP, ETFB, TSLIG3A, SDHA, RPL24, UROD, NPEPL1, WNK1, CLIC1, RPL22, ATP5PO, FBN2, MB, HMBS, PITPNA, TUBB6, ATP5F1D, SGCG, ATP5PF, ARHGAP1, CMYA5, PYGL, XPO5, ETHE1, FUS, EZR, SUGT1, PLN, TPT1, PGP, OTUB1, SNX9, EEF1A2, DIS3, OSGEP, H2AC20, RIMOC1, PGAM1, PSMB7, NME1, TIAL1, MRPL4, HNRNPD, NDUFB9, MRPS25, DLD, RPL21, PTGR2, MRPL22, DNAJC19, LMAN1, AKR1A1, RPS14, HINT1, THBS4, PRDX5, TMX1, ABLIM2, GNAO1, MDH2, SF3B4, AIFM1, NAP1L1, MAPK3, SERHL2, CAV2, MICOS10, DDX1, VASP, MYL2, LIMS1, DPY30, TPM1, SSR1, AMACR, SUCLG1, GAPDH, MRPS18B, FAF1, CAP1, CISD3, PAFAH1B1, SPTB, PURA, FARS2, CLPX, ALDH4A1, IDH3B, RPS25, PRKACB, TMX3, RPS15A, CARS2, HSPB7, EEF2, AHI1, HSPA6, MPC2, CTSA, B2M, SEC11A, GNAI2, ALB, HDGF, TPI1, ARRB1, CACNA2D1, TARDBP, ENO3, CTNNA1, DEK, SRSF7, CAPZA2, RPS17, SMAP1, ATXN2, FGG, SRPRB, CAV3, NEBL, NDUFS4, C4BPA, COPG1, TTC38, ATP5MF, HNRNPDL, CASP7, RPL32, TBC1D17, RPL5, PHB2, HNRNPA1, SF1, GLG1, CHMP7, RAP1A, LAMTOR1, PAK2, DENR, PARP1, RPS28, ACY1, STXBP3, EEF1D, CAPN2, CAP2, ARPC4, CCT5, COPS2, COA6, CBR3, HSPA9, SEPTIN10, SNAP29, MT-ND1, ZYX, CAPN1, MYL4, RBM14, STAM, TOMM7, PFKP, FAM151B, DSC2, LRRC59, CALM2, APOBEC2, PTRH2, UBE2K, POSTN, ATP5PB, LSMEM2, AMBP, SLC25A46, MESD, ATP5MK, DCUN1D1, OXA1L, EPRS1, CLTC, PDK2, PSMA7, SCP2, LRP1, PRPF8, ENSA, PC, MYLK3, MRPS34, FGF1, PPP1R2, ABCF1, DYNC1LI2, ATOX1, FDXR, TALDO1, GOT1, PPA1, COX15, SNRPD1, PLGRKT, BAG6, MT-CO2, ACSS2, PLA2G7, MAP2K2, CAST, AGRN, UQCR10, STRN, NPM1, ITGB1, EIF3E, RPS24, SVIL, RAD23B, MBLAC2, ALAD, PSMD4, TMX2, GET3, RALA, STMN2, LAMA2, NQO2, KPNA3, ALCAM, HNMT, HHIPL1, YWHAE, ADCY6, FTH1, HDGFL3, GK, BCKDK, PDCD6IP, PSMF1, AFDN, COPS5, MYH14, TARS1, CLEC3B, BCAP29, RCN3, DTNA, SLC25A5, PPIA, DHRS7C, APPL1, ANXA6, IMMT, RPN2, CNIH4, ATP6V1B2, SLMAP, DDX6, DDX39B, GSPT1, ARF6, TMEM43, RPL35, NUDC, GLRX, SRSF2, VWF, PUF60, LZIC, LYPLA1, HSD17B8, MT-ND3, VPS25, GUK1, ATP5PD, NEFM, PALLD, SRRM2, RPS10, MMAB, PCOLCE, CTNNB1, NSF, SLK, VPS36, ATP5F1C, NDUFA5, TBCB, HSPD1, PDLIM7, MYL5, JPH2, XIRP2, HSP90AA1, HAGH, PRDX1, RPL11, AARS2, SMYD5, TUFM, KHDRBS1, FAAH, GNPDA2, PDE3A, LCLAT1, PSMB8, APOA2, ARPP19, SMS, SDR39U1, RCN1, TXNRD1, TIMM44, AGT, RNASE4, ISOC2, BAZ1B, STX4, MYL3, LTBP4, PECAM1, PCCA, SLC25A20, USP28, CYB5A, NES, SRRT, SOD1, GPC1, SLC25A10, PALMD, RBBP7, NME3, SYNPO2, FKBP2, GYS1, CASQ2, PHKA1, NDRG4, GNG12, TXNDC17, H1-5, PYGB, LSM2, TECR, PCP4, CAPRIN1, MEMO1, ECI1, COL1A2, TGFBI, PSMC4, MAMDC4, CLNS1A, HHATL, BAG3, DCTN2, LXN, NUDCD2, RPLP1, GSK3B, RPL18, RAB14, GANAB, ARPC3, UBXN4, ACE, PARVA, GMPPB, CD81, ETFA, SUPV3L1, TLN1, GPD2, SRPRA, MCRIP2, PCBP1, DCTN1, MT-CO1, SERPING1, OPTN, MMRN2, MT-CO3, RPL7A, ADIRF, CBR4, PSMA4, APMAP, HSD17B14, SQOR, SMTN, VAPB, CRYAB, LRPAP1, POLR2H, GOT2, PPP1R3A, EEF1A1, TNNI1, SERPINF1, STX12, ALDH1A1, FADD, SGCA, ACADM, KGD4, SERPIND1, SLIRP, ANK3, PSMC3, HNRNPH1, CUL2, TXNDC12, ACTN4, NID2, REEP5, ADI1, RAB10, UBQLN2, DDX17, ACYP1, CENPV, CPSF6, RPL7, NDUFS6, LETM1, DLG1, CYBRD1, STRAP, GDI2, CHML, FN3KRP, KRT72, ST13, MRPS6, PPP1CB, A1BG, NDUFA9, RPL35A, JPT2, TPP2, SARS1, MLYCD, CAV1, CLTB, ACTBL2, MYL6, SMC3, ARMCX3, MDP1, UBXN1, FN3K, MRPL15, RPS18, TOMM40, PPID, PGD, PRPF19, EIF6, COQ10A, SYNCRIP, RPS20, DDOST, TXNDC9, PRKRA, RIGI, GMPR, CFL1, PSMD7, RPL10A, ATIC, PANK4, GNAI1, CSRP2, MAPK1IP1L, LBR, ADRM1, CAVIN1, ITIH2, TNPO1, BST1, ACSL1, APOA4, ISG15, NAXE, AHSG, GPI, ACADVL, SEC23A, HIBCH, CACNB2, PRKAR1A, TATDN1, H2BC11, COMTD1, RBM4B, PITHD1, YARS2, PACSIN2, EPB41L2, BCAM, FH, FIS1, FKBP5, EEA1, MYL10, LAMTOR5, NDUFAB1, GORASP2, LDB3, MRPS35, GOLGA2, BLVRB, HSPB3, BDH1, DIAPH3, MRPS26, SNAP23, TUBA1A, ATP5F1A, RAB8B, DDT, HSPB6, AP2M1, ARPIN, CBX5, ASPSCR1, RPS8, SHMT2, NUDT3, CANX, MYH7, AHNAK, SEC13, DLST, ATP6V1G1, GGCT, RDH13, CAPZB, LMNB2, MRPL39, VARS2, CSE1L, STRN3, PLEKHA7, ATP5IF1, EIF4A1, ECHDC3, PSME1, KRT18, PGM2, OSTC, FN1, HRC, PRPS2, RAB17, ARF4, NYX, TMED2, PTCD3, PDAP1, CSNK2A1, TNS1, PLIN1, SYNM, UPF1, AKR7A2, MAPK12, PAFAH1B2, CALU, TOM1L2, SDHB, CRP, FLNB, AK3, RNF114, POLDIP2, ATP6V1H, SSPN, DYNC1H1, DDX19B, SERPINH1, CLINT1, FASN, CPT1B, LONP1, COX4I1, FKBP3, RPN1, SLC25A4, CCT6A, P4HA2, CPNE3, BPGM, CHORDC1, PITPNB, ACSS3, DMD, ARHGDIB, RPL38, SLC2A4, LAMB2, PGAM2, OCIAD1, CCT2, ACOT13, EIF2S2, IDH3A, PPM1B, HOMER1, COX6A2, MRPS22, CHCHD5, GNAS, PCDH7, SUOX, ANXA4, PFKM, FLOT2, LAP3, NUDT21, FKBP8, MIPEP, DUSP28, PA2G4, MRPS7, AAMDC, UBE2N, FXR2, YBX3, SNRPN, ANKRD1, SLC25A1, RTN3, CA14, ESYT2, CLIC4, LSM5, CORO1B, RBPMS, DPH5, DNM1L, PYURF, ADK, SH3BGRL, SAFB, RPS15, MTDH, MAP7D1, GLRX3, OGN, SDHAF2, COL6A6, THY1, COPS8, NARS1, NCEH1, TMEM11, MECP2, APOF, NDUFS2, COQ9, BSG, PARK7, PEA15, DECR1, EHD2, H3C12, GYPC, AP2A2, LCMT1, MYOM3, RAB5B, COPS3, PYGM, HSPA2, ROMO1, MYH2, SPATS2L, SMYD1, TECRL, PSMD12, GSTO1, RAB1A, SLC4A1, ATP6V1F, MRPS2, HSPB1, ABRAXAS2, SPARC, CCDC124, COL5A1, CCT8, ENPP1, YWHAB, LNPEP, ABLIM1, PFKL, RTCA, BOLA3, ATP1B1, HSPA5, ALDH7A1, COQ8A, SPRYD4, PDIA4, AKR1B1, SYPL1, HNRNPM, HGS, RDH11, PABPC1, PNPT1, PDIA6, PYROXD2, MPP7, MGLL, CDH2, EIF3J, DCXR, EIF5A, SNX3, PCMT1, RRAS, MYL7, EMILIN2, PDIA2, CTTN, MT-ATP8, SUCLG2, CYP27A1, EML2, FBN1, ARMC1, SSBP1, NMT1, APOOL, ISOC1, S100A13, HYOU1, PPOX, MATR3, HNRNPR, PLS3, CAND2, TRAPPC3, BGN, SNRPD2, RPIA, MGST3, HUWE1, ANXA11, ART3, RPRD1B, ARFGAP1, RILPL1, HPRT1, ACP1, PDHB, S100B, VAPA, TMEM65, SCFD1, LAMA4, ABHD14B, HNRNPC, G3BP1, DAD1, ERO1A, GMFB, SRI, C4A, VWA8, VBP1, IPO7, DIABLO, EIF1AY, GPX1, GCN1, OAT, NUCB1, PCP4L1, NDUFA3, KLHL41, NDUFB8, DHRS7, TCAP, LAMTOR3, PPP1R14B, OSBP, DDO, CBX3, WDR37, NENF, GHITM, GNPDA1, SGPL1, RUVBL2, HSPG2, PSAP, TMX4, PPM1F, PCNP, HIGD2A, ANK2, CA1, TUBB4B, MPI, ADPRS, FLII, KLC1, EIF4E, TMEM126A, PXN, MYPN, METAP1D, TIMM50, PGRMC1, DYNLRB1, NDUFAF7, CAMK2D, OSTF1, SYNPO, HMGB1, SELENBP1, PROB1, SRL, CHCHD2, SSR4, ARVCF, CC2D1A, PTRHD1, HRG, MYBPC3, NAXD, USO1, LAMB1, MYZAP, SRSF1, S100A11, ECH1, MAPRE2, EIF3F, SCARB2, RNPEP, COL6A3, PABPN1, APEX1, APOH, USP9X, TTN, RPS9, CAVIN2, MRPS9, TMEM70, SEPTIN2, SPAG9, LMOD1, DHDH, PGM3, RPL13A, LRRC39, MARS1, RRAGC, CTNNA2, ANXA1, BTF3, DCN, ASL, PDCD10, CIRBP, ARF1, DYNLL2, PCBP2, PANK1, CENPF, WDR1, EIF3I, TRA2B, RPS23, GIMAP4, PDLIM4, LGALS3BP, PRDX3, CTSZ, HYI, CARHSP1, RPL27A, AP2B1, VDAC3, CNDP2, PXDN, RAP1B, S100A2, PLP2, NDUFA10, HK1, RPS3A, SOD2, EPHX1, F12, BPNT1, FXR1, SLC8A1, STMN1, LSM6, PTMA, HMGB2, TMOD3, LSM8, SELENOO, TIPRL, BTF3L4, GCAT, NDUFB7, HNRNPL, CFI, IQGAP1, MRPS31, PSMD9, FBLN1, RPS19, CLIC5, SIRT3, CTSB, ILF2, EFHD1, PFN2, MRPS10, PLAA, MAP4, CFH, SERPINA1, LSM3, RAB7A, DSTN, TOMM22, VCAN, CLTA, BCS1L, DHTKD1, TRIP10, CACYBP, HDLBP, CEBPZOS, RPL13, NAMPT, AIMP2, HNRNPH3, TRMT112, STAT1, PCYT2, SDHAF1, NDUFB3, FETUB, MIX23, LIN7C, CFL2, FKBP4, ERLIN2, SPON1, ALYREF, FUBP1, DAG1, OAS1, RAB5C, RBFOX1, MAOA, CAPNS1, PSMA6, SNCG, NDUFB5, CELF1, HOGA1, RHOC, UBAP2L, PDCL3, NRP1, VPS29, MYH11, NTMT1, COX19, CD59, TFG, ELOB, PRELP, HCCS, RDX, SDHC, TAGLN2, ITIH1, PSMD8, MRPL12, AARS1, PDLIM3, HIGD1A, AFM, PPIB, HNRNPAB, TBCA, PRKAA2, ZNF207, HAX1, COPS7A, GLUL, MT-ND2, TNNT2, RAN, CAB39, NAA10, D2HGDH, EIF5B, CLU, RPS6, SPCS2, FSCN1, GPT, PSMA1, IST1, ELAVL1, NT5C2, NEFL, IAH1, ERH, NFU1, LDHB, ARPC1A, RRAS2, BOLA2B, LMNA, SEPTIN9, TKFC, HOOK3, BZW2, ACOT9, RPL27, TPM4, HRAS, KIF15, SFXN4, H2AC12, SND1, LAMA5, CCT7, RAB11B, IARS2, MYH10, CISD1, NDUFB2, RBX1, TXNRD2, RRAD, MT-ATP6, PICALM, HSD17B12, SIRT5, COL6A2, SEPTIN11, OLFML1, RANBP1, SNX18, SF3A1, HSPE1, GLOD4, H3-3A, PREP, VWA1, CIAPIN1, XIRP1, MAPRE1, PPM1E, CHCHD10, ABHD16A, APOE, HP, MYH8, VDAC2, CYB5R3, JUP, HTT, SNTB2, AK2, DES, YBX1, CRYZ, RRBP1, MTX2, LUC7L3, UGGT1, KYAT1, LPP, ABHD10, ARMC10, CMPK1, UQCRB, LDHA, CFB, OAS2, ANKS1A, GNG7, EIF2S3, CTBP1, IGFBP7, ALDH3A2, PRKAG1, PLEC, ENO2, CNN3, FSD2, CKMT2, FAM184A, H2BC12, ATP1A1, EFEMP1, GALM, LIMS2, PSMD13, SCRN3, ECPAS, CHTOP, PRMT1, FBLN5, DDX3X, ALDH9A1, MANF, SLC27A1, HSPA4, UBE3A, COPZ1, DHRS7B, HPX, RPL30, USP15, TTLL12, VLDLR, LDHD, DHRS11, PRKAB2, CAMK2G, VPS4A, TUBB, GSK3A, COPB1, MRPL49, PGAM5, TXN2, FUNDC2, RPS27A, HK2, MPC1, USP14, ACAA2, TBC1D30, AUH, CCT3, RBMX, FBP1, MAT2A, CLPTM1, PDIA3, SPATA20, NDUFB10, TOR1AIP1, SERINC1, FDPS, CCDC141, PRMT5, ADPRHL1, EIF4H, PPP3CB, PBXIP1, CORO6, PFN1, SGCB, PPP1CA, PEX19, PDHA1, TINAGL1, ANKRD39, CDIPT, SPEG, DSP, HARS1, SUB1, YIF1B, STARD7, VAMP3, FABP5, CTSD, CNP, AGPAT5, ECSIT, SEC61G, CKM, MRPL10, ATL2, MRPS17, PABPC4, RACK1, NRAP, PSME2, MAP3K6, SLC25A6, TFRC, TAX1BP3, SYNPO2L, ACAD8, BMS1, SGTA, CS, RPSA, DTD1, ACSS1, EIF3A, TRAP1, PSMA3, UQCR11, MDH1, F13A1, IGBP1, PEBP1, FDX1, SRFBP1, TUBA8, UCHL3, NDUFA8, PSMC5, MICOS13, ECHS1, RPL12, NUCLEOLIN, ACTN3, PPP1R12C, ANXA2, TTR, RTRAF, GATD3, APRT, NDUFAF8, BAG2, TUBA4A, TSG101, NDUFV1, PCBD1, COPS9, HIBADH, ALDH5A1, PSMC2, FABP4, CD5L, NIPSNAP2, FABP3, ANK1, SERPINB2, GPX4, TRIP6, UBA3, POLR2E, NHERF2, CHMP4B, C1QBP, RCSD1, GPX3, COX7C, CAVIN3, GAA, XPO1, GSS, PHB1, AKT1S1, PHLDB1, CDH13, HSD17B10, PNN, NDUFAF5, COX17, STOML2, S100A10, PPP1R12A, TSN, CDV3, ARPC2, S100A1, FHL1, TIMM13, DPYSL3, BABAM1, DCPS, ACTR2, TRIAP1, ELP1, NCAM1, PPP2CA, PMPCA, ERMP1, L2HGDH, MLIP, DSG2, TMOD1, ATPAF1, SYNC, CKAP4, PDHX, CBX1, SAA2, RPL36, MARCKS, APIP, NIT1, NAPRT, MRPL3, SMC1A, UGP2, VDAC1, PARS2, LTA4H, ATP5ME, MRPL9, ITGB2, CAPG, PSMC1, DNAJB2, COPS4, QARS1, RPS12, COQ6, COX6A1, CRYL1, PTBP1, RPS4X, PPTC7, MSI2, AIP, PRPH, UBE2L3, SOD3, MTRES1, AAK1, TOMM6, TMSB10, MACROD1, CMBL, RBM24, EIF4G1, SGCE, HNRNPA2B1, HACL2, SARNP, PDCD6, BPHL, MACROH2A2, EIF3L, RUVBL1, LOXL2, RBBP4, DHODH, RAB12, MAP3K20, TMEM263, TWF2, ALPK3, PDPR, COX5A, RPL23, TXNL1, MAPK14, MSRB3, MYOM1, GNB2, IFITM1, NDUFV2, ENG, MGST1, ISCU, NAGK, MMUT, RPL18A, TUBB2B, SEC61B, MDC1, CISD2, ATP6V0D1, CRYBG3, CNN1, ATP2B4, GLUD1, EIF4G2, FITM2, SURF4, NFS1, NT5C1A, TPM2, GNB4, ACOT11, PPIH, EML1, HSP90B1, MACF1, EPN1, COL15A1, DHRS4, SPG7, ADD1, SPCS1, PTGES2, SH3BGRL3, FGA, PKP2, USP47, RAB2A, UMPS, SNRPC, CRIP2, SPTA1, THSD4, PTPA, TMED9, SYNJ2BP, NDUFAF6, RILP, VTN, EPB41L1, SIRPA, UCHL1, BDH2, RALY, ENO1, ATP5F1B, COQ5, RPA1, RPA2, SMPX, H1-10, MAP4K4, COQ10B, UAP1L1, PPP3CC, RFTN1, AMT, MTFR1L, RARS1, PALM2AKAP2, HEBP1, TSPO, PPP2R1A, GPD1L, KCTD12, HMGCL, FARSB, PLIN3, SCCPDH, HAPLN3, QKI, MYOZ2, VAT1, PSMA5, MRRF, ACAD10, RPL6, FKBP1A, LANCL1, YAP1, HBB, ATP2A1, UTRN, COX7A2L, DPT, LASP1, ATP1A2, NHLRC2, F9, GPS1, ACOX2, MYL1, ALDOC, RCN2, YTHDF3, ATP6V0A1, PCCB, MRPL47, TIMCC, NDUFA2, ACSF3, ART5, HSBP1, NUDT2, FMOD, PSMD11, SNX2, RHOA, PRPS1, TOMM70, SF3B3, CEP128, SNRPA, ACP6, AGK, RASIP1, DCTN6, UBE2D1, MYL9, UBAC1, RPL14, GJA1, MCCC2, SNRPA1, CHCHD7, ITIH4, ABHD11, CAND1, CSRP1, DTYMK, RPL23A, PACSIN3, FLOT1, MYO1C, TNNC1, GAS6, ERP29, TPPP, XPNPEP1, ABCE1, PODXL, FCN2, NUCKS1, MCEE, AFG3L2, RER1, TCEA1, MRPL37, CRAT, PRKACA, APOA1, PPP1CC, KIF5B, CSDE1, PSMB4, COQ7, MRPS27, MRPL40, EWSR1, CD36, EPHX2, PRDX6, SSR3, RPS3, SH3BGR, RPL17, SERPINC1, VCL, CDK5RAP3, NEFH, PPM1A, PLIN4, NUDT19, CA2, CAPZA1, HSCB, RMDN1, A2M, SORBS2, DYNLT1, IBA57, DYSF, DBI, RBP4, DMAC2L, MYH7B, NPTN, ACTB, BCKDHB, LSM14A, NDUFV3, ANXA5, LAMP2, GRHPR, GET4, THNSL1, DPYSL2, LSM7, ACO1, ME3, TSTD1, PCYT1A, MYH9, PEPD, PGM1, UBQLN1, CRKL, MAP2K1, NIBAN1, NPEPPS, NAPG, HADHA, PGRMC2, API5, OLA1, LARS1, SAR1B, BCAT2, UPRT, DNAJA2, PPP1R13L, RABGAP1, CPPED1, SERPINB1, NUTF2, DNAJA3, PFDN2, NDUFS8, MFN2, RAD23A, ARL1, TNXB, TRIP12, PUDP, COQ4, HERC4, NLRX1, FASTKD4, FILIP1, TSC22D1, MAIP1, SURF1, USP5, MRPL28, EIF4A3, KANK2, HADH, VPS28, SIAE, SNRPD3, ACO2, NASP, SLC12A7, LAMC1, NUB1, RBM8A, ASPN, SQSTM1, MIEN1, SPTBN1, SKP1, ACTA1, NAP1L4, PFDN5, MOB4, RANBP3, MTCH2, STIP1, SSB, APEH, ILF3, PPIF, ITGA7, GBE1, ATAD1, ADH5, MYH13, AQP1, ARCN1, LMNB1, U2AF1, NDUFB6, THOP1, MYH4, UFM1, CAMK2B, PSMA2, RHOT1, YKT6, SNTA1, PPP2R2A, ATP5F1E, MACROH2A1, ECI2, GCDH, TIMM29, COX6B1, SGCD, VIM, ARL6IP5, STX7, C9, CHCHD3, COX6C, GALK1, SUCLA2, WARS1, RPS2, ABCB8, BCAP31, H2AZ2, KPNA4, SMIM20, TPM3, CD47, APP, NDUFC2, NACA, PCNA, PCBD2, COPA, TUBA1B, BZW1, SAE1, ELOC, OXSM, NDUFB1, NDUFA13, CHCHD6, NEXN, ACAA1, RNH1, GRB2, ACSF2, AKAP1, SPR, COASY, ZMPSTE24, RAB1B, GSTK1, DYNC1I1, TIMM9, CORO1C, PLPBP, LRRC40, GNA11, CLYBL, RYR2, SLC25A3, RRAGB, DDB1, COX7A2, EEF1AKMT1, RPL3, LANCL2, MAPK1, COPB2, GOLGB1, CYRIB, YWHAQ, FHOD3, P4HA1, RPL10, PLEKHA2, MAOB, UBE2V1, OXCT1, PNKD, TJP1, XDH, RTN4, GFM1, PSMB2, KYAT3, LRPPRC, CKB, RNF123, ACYP2, YWHAZ, SLC16A1, HINT2, AASS, TIMM8B, POR, SLC25A11, DCAKD, PRDX2, SEC16A, TPP1, SEPHS1, ACTR3, MYOT, SHMT1, LRRFIP1, PHYHIP, ENAH, GC, SELENOI, COL4A2, NNT, PSMB5, RAB18, NDUFS1, COL5A2, ADSS1, PDK3, MMS19, RBM39, YWHAG, CNBP, NIBAN2, PPP5C, RIDA, TRIM55, TRIM28, FGB, AHSA1, NDUFA12, PRDX4, PMPCB, CRELD1, FXN, WDR82, EIF1, CYB5R1, CORO1A, UQCRQ, TST, HNRNPA3, FHL2, FLNA, EHD4, PIN1, EMD, EMC2, WBP2, PTPMT1, MRPL41, SCOC, PARVB, AP1G1, UQCRC2, DLAT, DNAJA4, HNRNPF, IDH1, PERM1, EIF3H, MRPL2, ALDH1A2, HSD17B4, TGM2, H2AX, OBSL1, RBM15, PTDSS1, RPS5, CSNK2B, ACTG1, MRPS15, HSPB2, YWHAH, GSTZ1, DNPEP, MLEC, PSMB1, DDAH2, KPNB1, H1-1, EIF4A2, VARS1, ETF1, ARPC1B, LARS2, CTNND1, COL1A1, TIMM21, MAP1B, CALR, NID1, DDAH1, ACTR1A, IMPA1, BICD2, MBNL1, SAR1A, ERGIC1, RPL4, NDRG2, AKAP12, SH3KBP1, SNRPE, AIMP1, COX5B, MTPN, ALDH6A1, RPL9, ERP44, SF3B1, COL4A1, HMOX2, FAM120A, MRPL44, PKIA, SNRNP200, KIF13A, MCCC1, PDK1, GLRX5, GARS1, PPP1R7, TMED7, VCP, IDH2, LGALSL, EPB41L3, INMT, WDR77, THRAP3, AP1B1, EFHD2, VPS35, NEK7, TRIM63, AARSD1, CRK, BASP1, POPDC1, ASPH, PPP3R1, FERMT2, SNX1, BCLAF1, NUP93, TXNDC5, ARHGDIA, NME2, GPR158, PKM, LNPK, VTA1, PSMD2, ACADSB, ACTL6A, PSMC6, HADHB, MYH3, NUCB2, ESAM, UBE2D2, SFN, KTN1, ITGB1BP2, ARL8B, NAPA, BUB3, VMA21, JCHAIN, LGMN, TF, CHMP3, KHSRP, MAVS, NDUFS3, NDUFB11, RSU1, ATP5MG, CA4, PDLIM5, PPME1, RPL3L, VPS26A, GPHN, ATP2A2, LRRFIP2, RPS26, CYC1, PSMB6, EHD1, CST3, F2, CP, SEC22B, MRI1, CSRP3, ME2, MTX1, TMED4, NEDD8, EIF3G, PRKAR2A, NDUFA11, MSRB2, EEF1B2, ACTA2, DAP3, CTNNA3, ENDOG, TIGAR, LMOD2, TOLLIP, DUSP3, PTPN11, RTN4IP1, KPNA1, TOMM20, H1-2, AGFG1, PGLS, LMCD1, SPARCL1, S100A9, GSR, PRNP, GATAD2B, AK1, SUN2, ADSL, CPT2, MYOM2, POPDC2, RPS29, H1-0, DNAJC11, PROC, BCL2L13, RPL36AL, UBE2B, MFAP4, PITRM1, H1-3, SIRT2, PRUNE1, ACTN1, SUMO2, ANP32A, ACAD9, UQCRC1, SBDS, RPLP0, MYLK, ITIH3, CDC37, COL3A1, ITGA5, MECR, RPL19, ARPC5L, SNU13, SPTAN1, EIF5, S100A16, CALD1, APOO, EPB41, UBA1, TAP2, SARS2, MT-ND4, PSPC1, RAB5A, PZP, PHKB, CUL5, LAMP1, TMEM177, NIT2, G3BP2, COL14A1, DNPH1, HNRNPK, PGK1, ALDOA, ADIPOQ, AP2A1, ETFDH, COMT, GRSF1, CTSC, LUM, TPD52L2, MLF1, PGM5, PSMB3, BAG5, CMC1, GYG1, SERBP1, TXLNB, RTCB, S100A8, AHCY, STOM, C8A, NAE1, TPPP3, NDUFAF1, EHHADH, SEPTIN8, PDLIM1, ACAT1, RPS13, PBLD, ECHDC2, LYRM1, UBL7, IDH3G, EIF3D, LRRC47, CNPY2, ISCA2, NADK2, PPP2R5D, IMPDH2, MRPL57, GCSH, EIF2S1, OBSCN, ADD3, TMED10, CPB2, TMEM33, PDK4, COX7A1, NT5C3A, DYNLL1, SEPTIN7, MFF, MARS2, COPE, PFDN6, DPP3, PURB, CZIB, ATP6V1A, HP1BP3, TNNI3, CCAR2, UBE2G2, NPLOC4, FARSA, DNAJB4, DAZAP1, GDI1, MIF, LMO7, FAM162A, NDUFS5, RPL28, TAPBP, SERPINF2, ADHFE1, TRIM54, RPL15, MT4, GBP1, HSP90AB1, CAT, MSN, S100A6
